Paper: PMC13520996
Source: Rummagene, which extracts columns of genes from supplementary tables. Genes are given as human symbols even where the study used another organism, and not in the table's order.

Column: v1.xml-Table_2-Target_gene
Genes (9): COL1A1 COL3A1 FABP1 MMP2 SLC15A1 SLC1A1 SLC2A5 SLC5A8 SLC6A19

Column: v1.xml-Table_8-Gene1
Genes (6): FABP1 SLC15A1 SLC1A1 SLC2A5 SLC5A8 SLC6A19
